Paper: PMC11809383
Gene lists read by software from the paper's tables and supplementary files (Rummagene). Names were converted to human gene symbols, whatever the organism studied; row order is not kept.

Column: ADVS-12-2414100-s001.xlsx-Sheet1-Unnamed_1
Genes (1525): ABCA1, ABCC5, ABHD2, ABI2, ABL2, ACOX1, ACSL4, ACTR2, ACVR1B, ACVR2A, ADAM9, ADAMTS5, ADARB1, ADAT2, ADD1, ADD3, ADIPOR2, ADPGK, AFF1, AFF4, AGFG1, AGK, AGO1, AGO4, AHCYL2, AHI1, AIFM2, AKAP10, AKAP11, AKR7A2, AKT1S1, AKT3, AKTIP, ALDH4A1, ALDOA, ALG9, ALOX12, AMER1, AMMECR1L, AMOT, AMOTL1, AMOTL2, ANKFY1, ANKH, ANKIB1, ANKRD12, ANKRD13C, ANKRD29, ANKRD33B, ANKRD40, ANKRD50, ANKRD52, ANP32B, AP2B1, AP5M1, APBB2, APC, APLNR, ARAP2, ARB2A, ARF4, ARHGAP1, ARHGAP12, ARHGAP32, ARHGAP35, ARHGDIA, ARHGEF3, ARID4B, ARIH1, ARK2C, ARL15, ARL2, ARL3, ARL8A, ARMC1, ARMC10, ARMCX2, ARPP19, ASF1A, ASH1L, ASXL1, ATAD2, ATF6, ATG14, ATG16L1, ATG9A, ATL3, ATP13A3, ATP5MC3, ATP6V1B2, ATP6V1C1, ATP8A1, ATRX, ATXN7L3, ATXN7L3B, AVL9, AXIN2, B3GNT2, B4GALT1, BACC1, BACE1, BACH1, BAG2, BAG4, BAMBI, BAP1, BAZ2A, BBX, BCAT1, BCL11B, BCL2L11, BCL2L2, BCL7A, BCOR, BDNF, BEX4, BFAR, BICD2, BIRC5, BIRC6, BMAL1, BMI1, BMP8B, BMPR2, BNIP2, BOD1, BRMS1L, BROX, BSCL2, BTAF1, BTBD10, BTBD7, BTG1, BTG2, BTG3, BTLA, BTN3A1, BTRC, BZW1, C11orf24, C1S, C1orf21, C2orf42, C3orf38, C5orf22, C5orf24, C6orf120, C9orf40, C9orf72, CA8, CAAP1, CAB39, CACNG7, CACUL1, CADM2, CALM1, CALM3, CALU, CAMSAP1, CAMSAP2, CAMTA1, CANX, CAPN15, CAPRIN1, CAPRIN2, CAPZA1, CAPZA2, CARD10, CARM1, CASC3, CASK, CASP2, CAV1, CBFA2T3, CBL, CBX2, CBX4, CBX6, CCDC43, CCDC6, CCDC71L, CCDC88C, CCL1, CCND1, CCND2, CCNE1, CCNE2, CCNG1, CCNG2, CCNL1, CCNT1, CCNT2, CCSAP, CCSER2, CD274, CD2AP, CD34, CDADC1, CDC14B, CDC25A, CDC27, CDC37L1, CDC42, CDC42BPA, CDC42SE2, CDC50A, CDCA4, CDH11, CDK17, CDK19, CDK6, CDK8, CDKN1A, CDKN1B, CELF1, CENPQ, CEP120, CEP170, CEP192, CEP55, CEP57, CEP97, CERCAM, CERS2, CFL2, CHAF1A, CHAMP1, CHD9, CHEK1, CHIC1, CHORDC1, CHPT1, CHST10, CHUK, CIT, CKAP4, CLCN3, CLDN12, CLIC4, CLIP1, CLIP4, CLOCK, CLPP, CLSPN, CLTA, CLUH, CMPK1, CMTM4, CNN3, CNNM2, CNNM3, CNNM4, CNOT12, CNOT4, CNOT6L, CNOT7, CNOT8, CNTLN, COL1A1, COL4A1, COL5A2, COLEC12, COMMD2, COMMD7, COMT, COP1, COPS3, COPS7B, COX18, CPEB2, CPEB3, CPNE1, CPOX, CPSF7, CPT1A, CREB1, CREBRF, CREBZF, CRIM1, CRIPT, CRK, CRKL, CRLS1, CRTAP, CRY2, CSDE1, CSF1, CSNK1G1, CSNK1G2, CTDSPL2, CTNND1, CTSA, CUL2, CUL3, CYB561A3, CYBRD1, CYGB, CYP26B1, DAB2, DAZAP2, DCAF7, DCBLD2, DCP2, DCX, DDAH1, DDHD1, DDN, DDX3X, DDX3Y, DDX5, DDX6, DENND11, DENND5B, DESI1, DHX33, DICER1, DIS3, DIXDC1, DLC1, DMTF1, DNAJB12, DNAJB4, DNAJB6, DNAJB9, DNAJC10, DNAJC15, DNAJC27, DNAJC5, DND1, DNM1L, DNMT3A, DOCK9, DORIP1, DPP8, DPYSL2, DRAM1, DTYMK, DUSP1, DUSP10, DUSP2, DUSP8, DVL3, DYNC1LI2, DYRK2, E2F1, E2F2, E2F3, E2F5, E2F6, E2F7, EBF1, EEA1, EEIG1, EEIG2, EFCAB14, EFNA1, EGFR, EGLN3, EGR2, EI24, EIF1AX, EIF2B2, EIF2B5, EIF2S1, EIF2S2, EIF2S3, EIF3A, EIF4B, EIF4E, EIF4G2, EIF4H, EIF5A2, ELAVL2, ELK1, ELK3, ELK4, EML4, EMP2, ENO4, ENPP5, ENTPD1, ENTPD7, EOGT, EPC1, EPHA2, EPHA4, EPHA7, EPM2AIP1, EPS15L1, ERAP1, EREG, ERI2, ERMP1, ERRFI1, ETNK1, ETS1, ETS2, ETV1, ETV6, EXOSC2, EXPH5, EZH1, F3, FAABTP, FAM117B, FAM13B, FAM199X, FAM217B, FAM89A, FASN, FAT3, FAXC, FBLIM1, FBLN5, FBN2, FBXL20, FBXL5, FBXL7, FBXO21, FBXO28, FBXO3, FBXO31, FBXO41, FBXO48, FBXW7, FCHO2, FEM1C, FGF2, FGFR1, FGFR3, FGFRL1, FHIT, FIGNL1, FJX1, FKBP1A, FLCN, FLT1, FMR1, FN1, FNBP1L, FNDC3A, FNDC3B, FNDC4, FNIP2, FOXJ2, FOXJ3, FOXK1, FOXQ1, FRMD6, FRS2, FRYL, FSCN1, FUBP3, FUNDC2, FURIN, FYCO1, FZD4, FZD6, G6PC3, G6PD, GAB1, GABARAPL1, GABBR2, GABPA, GABRB1, GALNT1, GALNT3, GALNT7, GAN, GASK1B, GATA4, GATA6, GATAD2A, GBA2, GBF1, GCC1, GDF11, GFI1, GFPT1, GGA3, GHITM, GID4, GIGYF1, GINS4, GJA1, GJC1, GK5, GLCE, GLRX, GNAL, GNAQ, GNAS, GNB5, GNPDA2, GNS, GOLGA1, GOLGA2, GOLT1B, GON4L, GOPC, GOSR1, GPAM, GPATCH2, GPATCH8, GPBP1, GPCPD1, GPD2, GPM6A, GPR137C, GPRASP3, GRAMD2B, GRB10, GSK3B, GTPBP1, GXYLT1, GYS1, H2AX, H3-3B, H3-5, HABP4, HAPSTR1, HARS2, HAS2, HAUS8, HBP1, HBS1L, HECTD1, HECTD2, HECTD3, HECW2, HEG1, HELLS, HELZ, HERC6, HGS, HIC2, HIF1A, HIGD1A, HILPDA, HIP1, HMBOX1, HMGA1, HMGA2, HMGB1, HMGB3, HMGN4, HNRNPA3, HOOK3, HOXA10, HOXA3, HOXB5, HP1BP3, HSP90B1, HSPA1B, HSPA4L, HSPA5, HSPA8, HSPE1-MOB4, HTT, HYCC2, IARS1, IDE, IDH3A, IFNAR1, IFNG, IFT74, IGF1R, IGF2R, IGFBP5, IGSF3, IGSF8, IKBKB, IKZF4, IL17RD, IL6ST, INAVA, INMT, INO80D, INPP5A, INPP5F, INSIG1, INSR, IPMK, IPO7, IPO8, IPPK, IRAK4, IRF1, IRF2, IRF2BP2, IRF4, IRF9, IRS1, IRS2, ISL1, ITCH, ITGA2, ITGAV, ITGB8, ITM2C, ITPR1, IVNS1ABP, JAK1, JAKMIP2, JARID2, JUN, JUNB, KANK4, KAT2B, KAT6B, KAT7, KATNAL1, KBTBD11, KCNJ2, KCNJ8, KCNK2, KCNN4, KCNQ5, KDR, KDSR, KIAA0513, KIAA1191, KIAA1549, KIF13A, KIF16B, KIF1B, KIF21A, KIF21B, KIF23, KIF3B, KIF5A, KIF5B, KIN, KIRREL3, KLF10, KLF11, KLF3, KLF4, KLF9, KLHDC3, KLHL20, KLHL21, KLHL28, KLHL5, KMT2A, KMT2B, KMT2D, KPNA1, KPNA2, KRAS, KREMEN1, LAMC1, LAMP2, LAMTOR3, LAPTM4A, LARP4B, LASP1, LATS2, LCOR, LDLR, LEFTY1, LEFTY2, LGR4, LIMA1, LIMD1, LIMK1, LIMS1, LIN28A, LIN52, LITAF, LMAN2L, LOX, LPAR1, LPGAT1, LRIG1, LRIG2, LRP1B, LRRC2, LRRC59, LRRFIP2, LSM1, LSM11, LUC7L2, LURAP1L, LUZP1, LYPD3, LYPD6, LYPD6B, LYRM2, LYSMD3, LYST, MAFG, MAFK, MAGI1, MAP2K1, MAP2K6, MAP3K11, MAP3K12, MAP3K2, MAP3K3, MAP3K5, MAP3K7, MAP3K8, MAP3K9, MAP4, MAP7, MAPK1, MAPK14, MAPK6, MAPK7, MAPK8, MAPK9, MAPRE3, MARCKS, MARCKSL1, MASTL, MATR3, MBD2, MBD6, MBNL1, MBNL2, MCC, MCL1, MCM7, MDN1, MEAK7, MED12L, MED17, MED4, MEN1, MFAP3, MFN2, MFSD8, MGAT4A, MICA, MIDN, MIF4GD, MIMS1, MINK1, MIX23, MIXL1, MKNK2, MKX, MLEC, MLLT1, MLLT6, MLXIP, MMD, MMP2, MMS19, MOB1B, MOB3A, MOB4, MORF4L1, MORF4L2, MRFAP1, MSANTD2, MSMO1, MSN, MT1E, MTF1, MTFR1L, MTHFR, MTMR3, MTMR4, MTMR9, MTO1, MTPAP, MTUS1, MUC4, MXI1, MYB, MYLIP, MYO19, MYO1D, MYO5A, MYO5B, MYO6, MYORG, N4BP1, NAA30, NAA50, NABP1, NACC1, NACC2, NAGK, NAPEPLD, NAPG, NCOA2, NCOA3, NCOA5, NDEL1, NDFIP2, NDST1, NEK2, NETO2, NFAT5, NFATC3, NFIB, NFX1, NHLRC3, NIBAN1, NIN, NIPA1, NISCH, NKIRAS1, NLK, NOB1, NOG, NOM1, NOTCH1, NOTCH2, NPAS2, NPAS3, NPAT, NPEPPS, NR1H2, NR1H3, NR2C2, NRAS, NRBP1, NREP, NRIP3, NSF, NT5C3A, NTF3, NTRK2, NTRK3, NUCKS1, NUFIP2, NUP210, NUP35, NUP50, NUS1, NWD1, NXT2, OBI1, OCRL, OGT, OLIG2, ORC2, ORMDL3, OSBPL11, OSBPL3, OSBPL8, OSCAR, OSR1, OSTM1, OTUD7B, OXGR1, OXR1, P4HA1, PABIR2, PAFAH1B1, PAFAH1B2, PAIP2, PAK1, PAK2, PAK4, PALS1, PANK3, PAPOLA, PAPPA, PAQR3, PARD6B, PARP1, PAWR, PAX3, PAX6, PBK, PBX3, PCMT1, PCSK5, PCTP, PDCD4, PDCD6IP, PDE3A, PDE3B, PDE4D, PDGFRA, PDHX, PDIA5, PDIA6, PDIK1L, PDK4, PDLIM5, PDPK1, PDXK, PDZD11, PER2, PEX12, PEX13, PFKP, PGD, PGM2L1, PGP, PHC3, PHF14, PHF19, PHF6, PHIP, PHKA1, PHLPP1, PHLPP2, PHTF2, PIK3CD, PIK3R1, PIM1, PIM2, PIN1, PIP4K2A, PIP4K2C, PISD, PITHD1, PITPNA, PKD1, PKD2, PKM, PKNOX1, PKP4, PLA2G12A, PLAG1, PLAGL2, PLAU, PLEC, PLEKHA1, PLEKHF2, PLEKHM1, PLEKHM3, PLEKHO2, PLIN3, PLRG1, PLS1, PLSCR4, PLXDC1, PLXNA1, PLXNC1, PLXND1, PMAIP1, PNISR, PNMA8A, PNPLA6, PNPLA8, PODXL, POGZ, POLD3, POLE4, POLQ, POLR1F, POLR3D, POLR3G, POM121C, PON2, PPIF, PPIL1, PPM1A, PPM1D, PPP1CC, PPP1R11, PPP1R15B, PPP1R2, PPP1R3B, PPP2R1B, PPP2R2A, PPP3R1, PPP6C, PPP6R3, PRDM1, PRDM4, PRDM6, PRICKLE2, PRKAA1, PRKAB2, PRKACB, PRKAR2A, PRKCE, PRKG1, PRKRA, PRLR, PRMT2IP, PRR14L, PRRC2C, PRRG1, PRRG4, PSAT1, PSD3, PSKH1, PSMB5, PSME3, PTEN, PTGFRN, PTGIS, PTGR3, PTK2, PTP4A1, PTPDC1, PTPN13, PTPN23, PTPN3, PTPN4, PTPN9, PTPRD, PTPRF, PTPRJ, PTPRK, PTPRZ1, PURA, PXK, QSOX1, RAB10, RAB11FIP1, RAB11FIP2, RAB11FIP5, RAB1B, RAB21, RAB22A, RAB23, RAB31, RAB39A, RAB5B, RAB9B, RABEP1, RAD23B, RAF1, RAMAC, RAP1B, RAP2C, RAPGEF4, RAPH1, RARA, RARB, RASEF, RASGEF1B, RASSF2, RASSF8, RB1, RBBP6, RBBP7, RBL1, RBL2, RBM12B, RBM20, RBM27, RBM43, RBM47, RBM6, RBMS3, RBMXL1, RBPJ, RCCD1, RECK, REEP1, REEP3, RELA, RELN, REST, RET, RFK, RGL2, RGMB, RGS6, RHOA, RHOC, RICTOR, RIGI, RIMS3, RIT1, RLIM, RND3, RNF11, RNF114, RNF138, RNF144B, RNF145, RNF168, RNF182, RNF2, RNF217, RNF38, RNF41, RNMT, ROBO1, ROCK2, RORA, RPA2, RPF2, RPH3AL, RPL15, RPRD1B, RPRD2, RPS6KA3, RPS6KA5, RPS6KB1, RRAGD, RRAS2, RRM2, RS1, RSBN1, RSF1, RUFY2, RUNDC1, RUNDC3B, RUNX1T1, RUNX2, RUNX3, RYBP, RYK, SACS, SALL1, SALL3, SALL4, SAMD12, SAMD8, SAR1B, SASH1, SBNO1, SCAMP1, SCAMP2, SCAMP5, SCML1, SCML2, SCOC, SDE2, SDHC, SEC23A, SEC24A, SEC61A1, SECISBP2L, SEH1L, SEMA4B, SEMA5A, SEMA6A, SEMA7A, SEPHS1, SERBP1, SERF1A, SERF1B, SERP1, SERPINE1, SERTAD2, SESN1, SESN3, SETBP1, SETD7, SF3A3, SFRP1, SFRP2, SFXN2, SFXN5, SGMS1, SGTB, SH3BGRL2, SH3BP5, SH3GLB1, SH3PXD2A, SH3RF1, SHCBP1, SHMT1, SHOC2, SIAH1, SIDT2, SIK1, SIKE1, SIPA1L2, SIRT1, SIRT4, SKI, SKIL, SLAIN2, SLBP, SLC10A6, SLC12A2, SLC16A1, SLC16A9, SLC22A23, SLC25A12, SLC25A15, SLC25A36, SLC29A2, SLC2A4, SLC35F5, SLC37A3, SLC39A10, SLC39A7, SLC39A9, SLC45A3, SLC52A2, SLC5A3, SLC6A4, SLC6A9, SLC7A1, SLC7A11, SLC9A1, SLC9A6, SLK, SMAD3, SMAD5, SMAD7, SMARCB1, SMARCD1, SMARCE1, SMG1, SMOC1, SMURF1, SNAP29, SNCA, SNCG, SNRPB2, SNTB2, SNX16, SNX4, SOCS6, SON, SORBS2, SOS1, SOWAHC, SOX4, SOX6, SP1, SP4, SPAG9, SPATA2, SPATS2L, SPEN, SPIN4, SPOPL, SPPL2A, SPRED1, SPRY4, SPRYD3, SPTBN2, SPTLC1, SPTSSB, SPTY2D1, SQSTM1, SREBF2, SREK1, SRPK1, SRPRB, SRSF2, SSH2, SSR1, SSRP1, SSX2IP, STAM, STAM2, STAT3, STC2, STEAP3, STING1, STK11, STK17B, STK3, STK33, STK38, STMN1, STON2, STRADB, STRN3, STX16, STX17, STX6, STXBP1, STXBP3, STYX, SUCO, SUMF1, SUMF2, SUN2, SUPT16H, SUZ12, SYBU, SYNCRIP, SYNJ1, SYNRG, SYPL1, TAB2, TAB3, TADA2B, TAF9B, TANC1, TAOK1, TARBP2, TASOR2, TBC1D15, TBC1D2, TBC1D20, TBK1, TBL1XR1, TBP, TBPL1, TBX3, TENT4B, TENT5C, TERF2, TET3, TFAM, TFAP4, TFG, TGFBR1, TGFBR2, TGFBR3, TGFBRAP1, THRB, TIMM17A, TIPARP, TKT, TLCD3A, TLE4, TLK1, TLR4, TM7SF3, TM9SF2, TMBIM6, TMC7, TMCC1, TMEM100, TMEM123, TMEM127, TMEM131L, TMEM135, TMEM138, TMEM154, TMEM161B, TMEM167A, TMEM168, TMEM209, TMEM242, TMEM245, TMEM255A, TMEM41A, TMEM43, TMEM59, TMEM64, TMEM69, TMEM91, TMEM97, TNFAIP1, TNFRSF21, TNKS, TNKS2, TNPO1, TNRC18, TNRC6A, TNRC6B, TOB1, TOLLIP, TOP1, TOPORS, TOR2A, TP53INP1, TPD52, TPD52L1, TPGS2, TPM2, TPP1, TPPP, TPPP3, TPT1, TRAK1, TRAM1, TRAPPC14, TRIM35, TRIM37, TRIP10, TRMT13, TRPM6, TRPS1, TSC1, TSC22D2, TSEN34, TSG101, TSPAN13, TSPYL2, TTC33, TTYH3, TUB, TUBA1A, TUBB2A, TUSC2, TWF1, TXLNA, TXNIP, U2SURP, UBE2B, UBE2H, UBE2I, UBE2J1, UBE2K, UBE2Q1, UBE2Q2, UBE2V1, UBE2W, UBE3C, UBE4A, UBFD1, UBN2, UBQLN1, UBQLN4, UBR3, UBXN2A, UBXN2B, UEVLD, ULK1, UNC13C, UNC5D, UNG, UNK, UNKL, USP15, USP25, USP28, USP3, USP31, USP32, USP34, USP42, USP46, USP6NL, USP9X, UTP25, UTRN, UXS1, VAMP2, VAT1, VCAN, VCL, VCPIP1, VEGFA, VEGFC, VGLL3, VLDLR, VOPP1, VPS13C, VPS26A, VPS26C, VPS33B, VPS4A, VPS4B, VTI1B, WAC, WASF3, WASL, WBP11, WDR37, WDR82, WEE1, WIPF1, WIPF2, WIPI2, WNK3, WNT2, WNT3A, WNT7A, XPNPEP3, XPO7, YIPF6, YOD1, YRDC, YTHDC1, YWHAB, YWHAH, YWHAQ, YWHAZ, ZBTB10, ZBTB18, ZBTB22, ZBTB33, ZBTB34, ZBTB4, ZBTB41, ZBTB44, ZBTB47, ZBTB5, ZBTB7A, ZBTB9, ZC3H12C, ZC3H4, ZCCHC14, ZCCHC3, ZEB1, ZFHX3, ZFHX4, ZFP36L1, ZFP91, ZFPM2, ZFX, ZFYVE26, ZFYVE9, ZHX1, ZMAT3, ZMYND8, ZNF106, ZNF107, ZNF148, ZNF202, ZNF215, ZNF217, ZNF25, ZNF267, ZNF275, ZNF280B, ZNF329, ZNF347, ZNF365, ZNF385A, ZNF417, ZNF449, ZNF460, ZNF532, ZNF606, ZNF608, ZNF609, ZNF622, ZNF652, ZNF691, ZNF704, ZNF800, ZNF850, ZNF875, ZNFX1, ZNRF2, ZNRF3, ZXDA, ZXDB
